Gene lists read by software from the paper's tables and supplementary files (Rummagene). Names were converted to human gene symbols, whatever the organism studied; row order is not kept.

Genes (37): PDE8B SCAF1 ZBTB2 GPR176 VEPH1 PDE4D BIRC2 ABCA3 ALDH1A2 PAK3 CYB5D1 LRP3 DDX3Y GLCE PSPN TM7SF2 PARM1 ZNF524 TNK2 ETNK1 MYLK HHAT IDUA DPY19L1 APOE NOXA1 SINHCAF ATP6V0E2 DNASE1L2 PRR15L SPAG5 C2CD2L STARD4 SATB1 MPV17L WDR62 CDKN2D
Column: 12885_2020_7438_MOESM6_ESM.xlsx-Sheet1-Gene
Caption: Of the **1**  Additional file 6. Supplementary Table 1

Paper: PMC7530956
